Paper: PMC2944891
Gene lists read by software from the paper's tables and supplementary files (Rummagene). Names were converted to human gene symbols, whatever the organism studied; row order is not kept.

Column: pone.0012968.s006.doc-0-Gene
Caption: of the target gene - Ct of GAPDHcontrol. Primer set information is listed in **Table S6**  Information of the primer sets used for quantitative RT-PCR analysis.(0.04 MB DOC)  Click here for additional data file
Genes (11): DAZL DUSP6 GAPDH GJA1 IL17RD ITGB5 NANOG PLPP1 SGK1 SPRY2 TMEFF2

Column: pone.0012968.s004.doc-0-Gene
Caption: DUSP6 (NM_204354.1), SGK1 (NM_204476.1), and ITGB5 (NM_204483.1), which are classified as cell death genes (**Table S4**)  Regulation of cell proliferation and survival genes by bFGF. aFrom microarray data from three samples of cultured PGCs after bFGF withdrawal. bFrom microarray data from three samples of cultured PGCs after bFGF replacement.(0.09 MB DOC)  Click here for additional data file
Genes (31): AGK AKAP12 ANXA2 ATP2B1 B3GNT2 BARD1 CCND1 CD38 CD82 CXCR4 DUSP4 DUSP6 EAF2 FGF13 GJA1 IL17RD ITGB5 LAMA1 OTX2 PDGFA PLPP1 RHOB SERPINE2 SGK1 SLC2A1 SLC2A3 SMAD2 SMARCA2 SPRY2 TJP2 TMEFF2
